Source: Rummagene, which extracts columns of genes from supplementary tables. Genes are given as human symbols even where the study used another organism, and not in the table's order.

Genes (8): C2, C3, C4A, C5, C6, C7, MEST, PEG3
Column: v1.xml-Table_1-linker

Paper: PMC11378941
